Paper: PMC7686538
Gene lists read by software from the paper's tables and supplementary files (Rummagene). Names were converted to human gene symbols, whatever the organism studied; row order is not kept.

Column: Table_1.DOCX-0-NUCLEAR_DNA
Caption: one, until it made the whole list. The resulting accuracy plots are given in **Supplementary Figure 1**  Click here for additional data file
Genes (8): PPARG, UCP3, LEPR, CIDEA, DIO2, PRDM16, NRF1, PLIN1

Column: Table_1.DOCX-1-MITOCHONDRIAL_DNA
Caption: one, until it made the whole list. The resulting accuracy plots are given in **Supplementary Figure 1**  Click here for additional data file
Genes (10): MT-CO3, MT-CYB, MT-ND4, MT-ND6, MT-ND5, MT-ND2, MT-ND3, MT-ND1, MT-CO1, MT-ATP6

Column: fphys-11-575968.nxml--Gene
Caption: Last, **Table 5**  List of nuclear genes with their roles in classifying populationsADRA1AADRB3CIDEACREB1DIO2FTOHOXC4HOXA1LIPELEPLEPRNRF1NRIP1PLIN1PLIN2PLIN3PLIN5PPARGPPARGC1APPARGC1BPRDM16PRKAR1APRKAR2APRKAR1BPRKAR2BUCP1UCP2UCP3
Genes (40): ADRB3, UCP3, LIPE, CREB1, HOXC4, MT-ND1, PLIN3, PRKAR2A, PRKAR2B, NRIP1, NRF1, PPARG, PRKAR1B, ADRA1A, PRDM16, FTO, MT-CO2, PPARGC1B, UCP1, DIO2, MT-ND4, PRKAR1A, MT-ATP6, MT-CYB, PLIN2, MT-ND6, PLIN1, MT-ND2, MT-ND5, LEP, MT-ND3, MT-CO3, UCP2, HOXA1, PLIN5, MT-ATP8, PPARGC1A, MT-CO1, LEPR, CIDEA

Column: fphys-11-575968.nxml--Nuclear_gene
Genes (28): FTO, PLIN1, PRKAR2B, ADRB3, NRIP1, HOXC4, NRF1, UCP3, LEPR, CREB1, LEP, HOXA1, PPARGC1B, PPARG, ADRA1A, UCP2, PRKAR1A, PRKAR1B, PLIN3, PLIN5, CIDEA, LIPE, PPARGC1A, PRDM16, UCP1, DIO2, PLIN2, PRKAR2A
